Source: Rummagene, which extracts columns of genes from supplementary tables. Genes are given as human symbols even where the study used another organism, and not in the table's order.

Genes (23): RAB1B TRIB2 PDPN MCOLN2 ROCK2 AXIN2 RRM2 BMPER GATA2 TET2 AMD1 TOP1 AFF1 LRRC1 LPCAT1 TP53INP1 GJA1 ARHGEF26 MAP2K6 TRPM6 MTUS1 RBM47 PEA15
Column: 12958_2021_778_MOESM6_ESM.xlsx-Sheet1-name
Caption: genes, including TET2, GJA1, MAP2K6, LRRC1 and TRPM6. The details are presented in Table **S4**  Additional file 6: Table S4. Topological characteristics of 23 genes overlapped in WGCNA and ceRNA networks. WGCNA, weighted gene co‐expression network analysis; ceRNA, competing endogenous RNA

Genes (5): GJA1 TRPM6 TET2 LRRC1 MAP2K6
Column: 12958_2021_778_MOESM3_ESM.docx-0-Genes
Caption: the endogenous reference gene. The primer sequences of targeted genes are presented in Table **S1**  Additional file 3: Table S1. List of primers used for qRT-PCR

Paper: PMC8268333
